Source: Rummagene, which extracts columns of genes from supplementary tables. Genes are given as human symbols even where the study used another organism, and not in the table's order.

Genes (643): DBF4 SVOPL GAK ARL2 AGMAT PLD1 FGFR1 USP33 MYO15B GPAT4 PKN3 TGFBRAP1 WT1 NRXN2 GAB3 TSC22D4 CCNE2 DIPK1B ZNF227 ETV5 LOXL3 MACROD1 PRSS21 PDLIM1 UBE2D4 RIN3 CANX PNKD TBX1 ZFAT UBA6 NAA40 SUPT6H CPXM1 KIF11 UBE2E3 PODXL2 NOP56 BMP1 TRIO SLCO4A1 HMGXB3 SLC18A2 RHEX AFDN TRAF3IP2 DPY19L3 RBPJ AASDH DEPDC7 ZNF775 DEF8 ATXN3 THBS3 MCM10 STK26 USP30 ACSM3 ATP2C1 UBASH3B PRG2 RRAS CCDC57 AADAT SLC25A13 CISH NCKIPSD C20orf96 EEF1G SLC38A5 AMOTL1 JUP ITGA6 ZC3HAV1 CCNE1 ATP9B SLC52A2 RPL7 ECPAS NIT2 CLEC11A DNAJC12 SLC25A12 POMT1 NELFA BRD9 SNRPD3 FOXP4 RBM8A VGLL4 PCM1 SEPHS1 CCDC93 ECI2 NASP EVC ST6GALNAC6 WDR35 INTS12 SMS ROBO1 MACROH2A1 RPL23A UGP2 TOR1AIP1 DCLRE1B CPNE7 TENT5A CALR RFC1 MDFI TTC27 UTP4 SLC25A1 EXO1 ORAI2 MTMR2 STK32B BZW1 MAD2L1 MADD KDM4B DISC1 COL9A2 RPL22 DSC2 HOOK2 ABCE1 TRIM71 EPCAM PPAN-P2RY11 LY75-CD302 SFXN4 PLXND1 TRPM7 IL17RE LPCAT2 IQGAP2 NUDT17 STX2 MS4A3 RPS6KL1 PGAM5 HK2 PIGN TFDP2 SNX11 SCYL2 ACO1 ARFGAP2 PDSS1 CNTROB DHCR24 CD244 TCEA3 RPL19 HNRNPC SLC27A2 NFU1 CHCHD6 RUNX1T1 DDAH1 RIOX2 APIP TSC1 KIF15 HOMER3 TNFRSF10A TMEM245 PRSS57 RNF157 BCL9 ZFP82 PLAU ACAT2 MAP3K15 PXK BSPRY C18orf32 UHRF1 TUT4 PTPRG ATP6V1H UNC13D GAPDH PTPRF ZNF57 USP10 RPTOR SLC22A16 MTO1 LDHA TCF3 MIER2 GNG7 PYROXD1 MEGF6 ABRACL DYNC2I1 AFF2 PTPN7 GUCY1A1 GEMIN7 SBNO1 PSD3 HLA-C CTNNBL1 SEC24D AFAP1 PACSIN3 ALS2 SPTBN1 SERINC5 NICOL1 TEAD4 ADAM15 CSRP2 PTGR1 BRCC3 PUS7 PALM ANGPTL6 CD33 OBI1 ARFGAP1 PALS1 CARMIL2 TRNT1 ENPP4 AP3M2 MEIS2 PSMB7 CS LRWD1 SERBP1 OSBPL7 SORD HNRNPR FNDC3B B4GALT2 KANSL3 SERPINB10 ZNF555 STAT5A SCML2 TET1 S100B CEP63 TRPM6 SELENON BMAL2 DCLRE1C AUNIP HYAL3 CAMK2G PITPNM1 GATM TUBB6 SCD CENPV APEH GNPAT PIK3C2B IPO7 DNM1 SLC5A6 FBXL15 SFMBT1 TGM5 AK6 MRPL52 ALG2 ADAMTS3 FAM117A GTSF1 PRKACA AIF1L UBXN2A DGKZ MLLT10 DCAF1 NHERF2 PGS1 PCSK6 MNMIP1 ITSN2 QSOX2 DLD PSIP1 CASP6 EIF4B LZIC HYAL2 PLCG1 CUL1 WSB2 ST18 WDHD1 MACROD2 NEK6 HSP90B1 CRBN IFI16 NET1 PRELID1 IGSF10 FLVCR1 DBN1 PPP6R2 FUOM RPS6KB2 DDX46 ACIN1 CD200 THUMPD3 NUP50 TRAK1 EGFL7 KANSL2 CBFA2T3 BCR STXBP5 ADPGK CENPU KIF21A MSN GTF2IRD1 NEURL1 CDH26 MGST1 CD96 ADGRB1 ICA1 CD82 HNRNPK SLC38A12 ESAM PRKAR1B RPLP0 TMEM44 GSTM3 CTNNAL1 PDIA3 SRD5A1 CLEC5A RPLP2 EXOC6 RPS10-NUDT3 RALA SEPTIN9 GOSR2 NPHP4 FIGNL1 TFR2 LAMC3 RPL18A CMBL ATG10 MICAL3 PDZD8 COMMD10 UBQLN4 RREB1 PTCD3 ALS2CL CASP3 BIN3 STAM TPK1 PPRC1 MORC3 CYTL1 MRPS27 TNFRSF21 MYC CPNE2 GRK5 CCND1 EHHADH RYK RPL7L1 DENND3 EVC2 KCNQ5 ITM2A KLF11 HYLS1 IRAK3 GRIK5 CLCN7 TMEM237 TSKS NADSYN1 RPUSD3 CNOT12 RAB44 RPL37A STAR MDK PIEZO1 CSF2RB SEC31B RPL28 EIF2B5 RFX2 COCH INTS13 SCFD2 MAP7D3 GAPT SV2A POGLUT1 CALCOCO2 TOPORS XRCC4 TNRC18 PLXNA3 SETMAR TSEN54 PLPPR3 MAZ ZNF71 NPR3 RABEP1 RPP38 LRATD2 LMBRD1 DLL3 HERPUD2 SFXN2 MEST WDR18 SS18 MYO18B NPAS1 TM7SF3 PHF7 RDH11 SHANK1 HPGDS MRPL10 CEP104 MICALL2 RPS24 PNO1 SIPA1L2 PAPSS1 TTC3 EIF5A2 SUV39H2 DROSHA DENND10 IFT122 ACTR5 CABLES1 TMA16 SLC9D1 TTC28 M1AP MYB SMPDL3B RPL24 RBMX2 DEPTOR SIRT3 CDT1 EIF2B4 LSS ANKRD13A CKB SUCNR1 IP6K2 SHANK3 YEATS2 TRIM54 MTSS1 MAN1A1 ABLIM1 TTC9C ZNF740 SRPK2 RUFY2 IL1RAP NABP1 PTGS1 CCNG1 CDKN2C NBPF19 ISYNA1 ZSCAN9 ITGA4 OCIAD1 ITPR2 ARRDC2 HSD17B4 TEC DNMT3A MPO TM6SF1 PLXNB2 TECPR2 NPW WDR43 EMID1 DYSF FSCN1 LTBP4 PPIL2 ADRM1 PTPN11 ELF1 HSPG2 MECR POLRMT CDC25A ZMIZ2 REPS1 CHD8 NQO2 AGK NLN KIFAP3 POP1 ZC3H11A PTH2R RAB6B ABCB1 ACP1 ITGB4 BAHCC1 PA2G4 NXF3 ERLIN1 CEP152 PDGFC RRP1B TSNARE1 ABCC4 RNF34 AMZ2 POM121C NPM1 PRPSAP2 PLXNB1 HOMER2 MKRN2 PITPNM2 KIF14 DOCK6 OS9 RALBP1 CRACD TNPO3 TMEM131L NOL4L PRKCQ GAL LIMS1 SORL1 ANKMY2 EDIL3 TANK WSB1 ABCC1 CDCA7L PPP1CB NDUFS5 CDKAL1 PPP1R12C NCAPH LGALS8 PLEKHG3 STAP1 CIT TESMIN WDR19 USP32 ARC PRELID2 RCBTB1 KIT ZSCAN12 MRTO4 MTFR1 SIRT5 MAST2 ZNF184 PLCB3 CELSR3 P2RY2 SLC45A3 SMAD6 KDM5B EEF2K RPL15 ASIC1 FRA10AC1 ARHGEF3 BSDC1 TRIM47 MCM2 DIP2A TAF4B TOX PLK1 CERS1 PAIP1 TPRA1 PRRT4 COL23A1 TM7SF2 IMPA1 TTC7B NGDN TLK2 BCAT1 UGGT1 CDCA7 ZNF746 DESI2 FBRSL1 ZNF567 VLDLR AFG3L2 AFMID PDLIM2 KLRG2 WASHC2C GFI1 SREK1IP1 ITGA9 ACP6 GATA2 UBE2D3 CBX2 PI4KA VEGFA SZT2 TPM4 GSN TMBIM6 CEP70 SNRPD1
Column: 41467_2020_20848_MOESM13_ESM.xlsx-Supplementary_Data_10-Unnamed_41
Caption: end we analyzed RNA-Seq data from normal CD34-positive cells obtained from human bone marrow (GSE**10**)  Supplementary Data 10

Genes (811): CCDC85C TARBP1 S100A9 RASSF4 FMNL3 MTMR1 GCFC2 PSMD4 CACNA2D4 NAPG OTUD4 NECTIN1 ZDHHC2 NADK TSPOAP1 TPI1 SARNP CDK11B NRGN PMM1 RPP40 SNRPC PYGO1 PAN2 FCGR2A ITGB2 ALDH3A2 POGZ IL6R OGG1 MEF2A ATP8B3 IGFBP4 PIK3AP1 ABCA2 RCN3 NBPF19 LMBRD1 CMTM8 XRCC6 STIM2 SNCA GSTA4 PRMT2IP ADPGK PIMREG LDLRAP1 VAV1 WRN PAXX ATP8B4 IL12RB2 SLC16A2 ANXA5 HVCN1 EED MSLN PRTFDC1 IGFBP7 WASHC4 KIF1C ESCO2 RUNX3 SLAIN1 DUSP6 FAM13B S100A4 SKIL RNF145 SLC22A5 ACY3 KAT2B CHLSN SNX9 CPNE3 SMCO4 PARVG KCTD3 TSPAN32 EIF5B RAB24 ADAM9 C11orf21 CCND3 TMEM161B FZD6 MAP4K4 PLEC NIPAL2 SLC43A3 HDAC9 NEK7 PREX1 FBXO21 MYO15B TOP1MT FOXRED2 RHOU LYST ELMOD2 RNASE2 UCHL3 POLA1 TSPAN13 PPP1R12C ASPSCR1 CYTH4 GRN SNRPE NPL PCNP SHCBP1 IRF8 RBM28 CST7 MAST2 BBS2 HSF4 ARHGEF1 SERPINB8 TPCN1 NAV1 ADCY3 OTULINL RET DEPDC1 KRIT1 BEND4 PLS3 GOLM1 REEP3 RPL18A MAGOHB GINS1 HLX IPO7 TRPM7 C1orf54 CNBP IRAK4 GSTM4 HTRA3 NPM1 RPS29 PDIA5 ANLN PROS1 FLVCR1 NSMCE2 PTPRM ARHGAP32 FYN ELOVL3 TPT1 FGD3 ST7 ACSL3 PSTPIP1 NRP1 ENTPD1 CLOCK RAB31 LGALS1 MTERF2 POLQ IFI16 SLC35B3 WDR54 RPL22 SYCP2 P4HA2 ATP10D ERBIN FKBP15 ZNF385A MACF1 SMG1 MINDY3 MRPL43 PREP C4orf33 SLC22A4 CDC27 HSD17B4 HMBS CLEC4E ITPR2 PLPPR2 SLC17A5 CSTF3 FNBP1L TMTC2 PABPC1 SASH3 KDSR NKG7 CNDP2 PHKA1 NTAQ1 BTAF1 ITFG1 FGR CDKN3 FANCD2 CD48 PRKD3 PORCN RPS6 IGF2R TNFSF12-TNFSF13 TTC3 PLXNB2 SIRAL2 ANKS6 ADIPOR2 DPP7 COMMD4 CAST FCER1G SLC16A3 AKAP9 KNTC1 AOAH PDE7A PRELID3A ST6GALNAC4 CYB5R4 GPR162 FYB1 SPA17 NPC2 ABCA7 GHITM CRY1 NCF2 SNX10 WDFY4 LAT2 ARSD TMEM116 EIF3E TPM4 HGS KAT2A SPNS3 EFHD2 SDC1 MARCHF2 HCN2 TNFRSF1B DHX29 ADCK2 IL13RA1 NUCLEOLIN SRD5A1 RPL14 SNTB1 DLGAP5 RIPK2 P4HA1 CASKIN2 CBX6 LDLR MMP14 GPRC5C SEC23B UBAC2 IPO8 ABCB10 HMGN1 SCUBE1 S100A11 MKKS TOM1L1 ATM SLC31A1 XPO1 FDFT1 CAPRIN2 SELL SEMA4A PIGN ALCAM TMED4 HMGN5 WASF3 PTGES3 PHYH SKA2 RPS7 APOBR EMB SSX2IP SLC40A1 USP45 S100A6 ATP11B MKI67 TCFL5 ARHGAP26 SPR KMT2C TMEM45A HMGA2 ZCCHC2 BLVRB PRDX3 ANO6 SHISA5 RPS16 IFNAR2 CYP51A1 ENO2 VPS13A LYPLA2 VPS54 PRC1 ZNF318 GRAMD1A DDX23 ATP2B4 SIMC1 RPLP0 DNMT1 RNF138 PIH1D1 PGM3 USP2 INPP4A ZFAND1 CTSG OLA1 ZNF711 RERE HEXB WDR1 PAK1 TRPM2 ANKH ESPL1 ATP5MC1 GRAMD4 ADGRG5 PDE4A TBC1D4 LMCD1 TSPAN5 SGMS1 ATG4C PIGF UBP1 PARL DOCK10 MXRA7 TNS1 RPL36A AKR1B1 BRCC3 CTSB NME3 EEF1A1 PDE1B RPL35A DICER1 TM2D2 NBPF12 GCLM CD4 GAA ARHGAP21 RXRA ALAD TASOR AR ATP13A2 BCL6 MAP3K5 ITPA GSTM2 COL18A1 EWSR1 PPA1 FN3K SNRPG TOMM20 ANXA2 CNN2 AARS1 TBCD ARHGEF40 CRYL1 DENND4A LCP2 ARMCX1 TMX4 VSIR CAT UGGT1 UQCC5 MS4A6E NDUFC1 PREPL TPM2 DHRS4L2 RRM2B RPAP3 MPC2 HOOK2 R3HCC1 SNX25 CIT MSI2 UBXN8 HMSD HSPA4L VDR RHOT1 EIF2S2 DIMT1 NT5DC2 MLF1 PSAP GPT2 SCP2 SLA TYROBP TBK1 KNSTRN EHBP1L1 FH WDR62 EIF5 DHRS3 RAB3D PNPO DNAJC10 PALS2 ATXN10 CA2 GSN SMCHD1 ACSL1 TRIQK ATRN NT5DC1 SH3TC1 ENTPD4 CCDC82 SMC4 SFXN3 LAPTM5 SEC63 SAT1 GTF2A2 JMJD1C HTATIP2 RAPGEF1 SORT1 ADCY7 CST3 SEMA4C SRP72 KCTD17 SH3BP2 SIRPA ABCC5 TNNT1 PRPF39 DYNLT5 SLC26A6 GSTO1 UFL1 C10orf88 LYZ UBE2J1 LIN7A ARHGAP12 GPCPD1 APP GTSE1 OFD1 GNA11 PUM1 INSIG1 PLBD2 CGREF1 PPP1R27 UNC93B1 PKN2 P3H3 PPFIA3 MIER3 SIPA1 IRF2 DPY19L1 PLOD2 ATP6V1A CLEC4D TMEM183A CSF1R ZNF467 ALDH1L2 PEX6 KIF18A RTCA RNPC3 OSTF1 SLC33A2 SFT2D1 PAWR CLCN3 TFRC SPARC ECHDC2 TESC TBC1D8 C1orf162 CARD19 CPT1B TNFSF13B MAN2A1 BPI NIN RPL34 SLC4A7 DNAJC5 NACA UGT3A2 XPO7 HCK TSPAN17 RAB40B MDH2 SLC15A4 PTK2 SCAMP5 NAGA CHD3 NFAM1 C19orf38 SLC25A23 RPS14 NCOR2 ERP44 TDRKH CYP46A1 MEF2D ARHGAP10 UBE2L3 TUBA4A CSGALNACT2 ARSG NBPF26 MRPL3 PDS5A PTK2B SETD7 TOR1AIP1 EIF4B SLC45A4 RPL9 SF3B3 RPSA NUP50 CD300A RPS6KA1 CEP135 TMEM14B RIN1 PIEZO1 FUCA1 CLK4 PPP2R5C TRIP6 SMC3 HNRNPC SKIC3 RTTN TIMELESS SLC25A26 CTSD CCNB1IP1 SLC12A9 SGO2 TOP2B PIGB SLC15A2 RPS2 ARAP1 TERF1 ST14 MFSD2A RPL22L1 SCPEP1 GALNT3 DYNC2I1 ANAPC4 GPHN KLC2 ERP29 NUCB2 NEDD4L MAML1 FECH KTN1 TMEM38B CENPE STX16 DYNLT1 ABCA3 STAG3 PHGDH IQSEC1 KLHL12 GUF1 INPP5A DDX27 FCGRT DIAPH2 RNF149 MGAT4A UBR2 CPSF4 PARP8 NINJ2 MTFR1 TMSB15A NINJ1 ATP8A1 TATDN1 DROSHA DGAT2 NAP1L1 GOLT1B RPS12 LTA4H FLT3 PTPN22 CCDC102A ADARB1 TRIP11 HMGN2 MUS81 ARHGEF3 RPL13A CCSER2 CDK1 SLC36A4 IFNAR1 LMO4 ADGRL1 ASXL2 SIDT2 TLN1 BIK ADGRE2 PCF11 SLC41A1 GGH SLC37A3 CIART ATP6V1C1 SPHK1 CSF3R SPI1 SNX1 PRKCD WDR45B DCXR PECAM1 PLXNA1 IPCEF1 AIF1 PEX16 CTSH ALOX5AP ADH5 FBXO7 HNRNPA3 GABARAPL1 ID2 FRYL ARMH4 APIP SRPX FANCI CENPH ITCH ZNF827 ZNG1B CD46 MPPE1 PAXBP1 GLG1 ATP5PD SERINC1 SCD5 SMIM14 HAUS6 DRAM2 NAMPT TMEM144 TRAPPC8 IGF2BP3 DLG1 STARD8 LRIF1 DELE1 PTPN13 KIF11 PCCA FBXO9 RPL31 SLC7A5 SH2D3C FAM135A TAPT1 EEF1G SPDL1 INSR ETS2 HPSE ERO1B PNPLA8 NUF2 GOLGA4 ZDHHC20 STAG1 SLC1A4 CKAP2L FASN ASPM NINL RIOX2 DMTF1 STAMBPL1 TYSND1 SLC66A1 HK1 PLAC8 TSEN54 ADA2 CD109 SMAD3 CAPG CSTA CYB5A RPL3 PLD4 AMY2B WDR18 KIF4A PSAT1 RGS12 PBK TNPO1 LASP1 PLD3 OSER1 IL17RA GIPC1 LSP1 YBX3 BCL7A USP24 PLD1 PPM1M HPS3 EI24 ABTB2 EIF2B5 SMUG1 RAB3A ALDH7A1 RECK CLGN SAMHD1 VPS13C RELCH USP46 OLFM4 PRKCA TSLIG1 ZDHHC13 BRD7 ILF3 BCL2L13 DCUN1D2 TMEM163 ADD3 TMSB4X INTS1 REEP6 GAPDH CD59 WASHC2C PXYLP1 LCP1 DSG2 MCUB SLC4A2 MCOLN2 SON MYO7A BAHCC1 CTSS NUDT1 NEK6 SH3KBP1 PTPRE SEC31B
Column: 41467_2020_20848_MOESM13_ESM.xlsx-Supplementary_Data_10-Unnamed_48
Caption: end we analyzed RNA-Seq data from normal CD34-positive cells obtained from human bone marrow (GSE**10**)  Supplementary Data 10

Genes (404): EIF3E EEF1A1 HSP90AB1 HNRNPA3 PSMD8 UBB HNRNPK SRP72 SARNP FYB1 ENY2 IDI1 NONO PLAUR ACTR3 ITPRID2 TAF1D RPS17 AMD1 ACTR2 FAM32A RPS2 FUS FAU SNRPC TAGLN2 PTMA HNRNPL SUPT4H1 IFI16 NPM1 BIN2 MICOS10 PLCB2 MSN COXFA4 CCT6A MORF4L1 ANXA5 NSA2 MEST MKI67 IST1 FCER1G ILF3 PSMC3 PRG2 OGT ZCRB1 C18orf32 HADHA PRDX3 SUPT16H SEC11A MRPS16 NUDC GDI2 YBX1 MAN2C1 PNN RPL27 CAPZA1 PGD TTC17 VTI1B RPS5 NAA20 RBBP4 PDHB SUMO1 CCAR2 IPO7 RPL11 STIP1 PDCD5 PDAP1 SYNCRIP UBE2L3 DDX46 RPL32 GTF3C6 CTDNEP1 HSP90AA1 BCLAF1 ATP5F1E NSUN2 UBXN4 ATP5MG HSPA9 UQCRB TMBIM6 POLR2A HDAC1 MTHFD2 SEC63 SRSF2 RBM25 NUCLEOLIN TOMM40 CHCHD2 SERBP1 FKBP4 LARP7 BAZ1A NOP56 RWDD1 B2M DPP7 GYG1 NCOA4 LGALS9 VDAC3 ACTG1 OSTC RPS24 PARP1 DDX5 SF3B1 KPNA2 ENSA NOLC1 CPT1A LASP1 RPS11 PHF5A RPL35A HCLS1 ERH SRSF11 NAP1L1 CBX1 ATG16L2 OLA1 ARID4A RPS15 HERC3 CTSZ C11orf58 EIF3D RPS6 ZC3H11A RPS12 DDX18 ACTB S100A9 SRGN TPM4 SNRPF PTGES3 RPL3 CHD2 SNRPE CBX3 LAMP1 TPM3 PFN1 NCOR2 NKTR PFKL DHX9 USP16 PNKD RANBP1 RPS3 CNDP2 SEPTIN7 CALR MAT2A CCDC14 HNRNPC MCM4 CAP1 SMU1 HMGB3 RPL23A CD46 ETF1 DNAJC9 MYL12B KLHDC3 PAICS RPL24 DYNLL1 NUTF2 CCT5 HSPD1 SSB RPSA SRRM2 RPS8 EMB RNPS1 HMGN2 ATF4 GRIPAP1 ATP5MC2 SNRNP200 TRABD NDUFS5 AK2 SNRPG TUFM PRR13 RABL6 RPL4 FDPS PABPC1 FTL GOT2 RPS27A MFF RPL35 LDHA EIF2S3 RPLP2 ACIN1 HNRNPD MYO15B NCKAP1L PEBP1 TOP1 RPS10-NUDT3 TUBA1B ARHGAP4 DNAJB6 NDUFS6 RPL38 ANP32B RPS16 RPL12 MAPRE1 ATP5PB RPL34 DPH1 HSP90B1 BTF3 FLNA HMGA1 RPL10 SEPTIN2 RPS14 MCM5 EWSR1 COX6C LYZ HMGB2 RPL13A DBI RAN PLEK SLBP DEK PCBP2 PTBP1 PPIF DGKZ DNAJA1 THOP1 DDX21 CLEC12A RPA2 TXNDC17 H2AZ2 RPLP0 TCP1 APLP2 PGK1 GGA2 NHP2 SUB1 DNM1L AKIRIN1 AHCY GLUL CXCL8 ELANE PDIA3 RPL10A ENO1 SRSF10 BTAF1 RPL22L1 ZRANB2 RPL6 PTPN2 BZW1 DDX3X RPS15A ITSN2 GLYR1 PRELID1 TCF3 STK11 UHRF1 CS PSMD4 PTTG1 EIF2B5 TXN YWHAQ EIF4A2 SF3A3 RPLP1 EEF1B2 ATP5F1A EZH2 MYO1F EIF4B CIITA HSPA8 EIF5A DDX17 RPL41 RAD23B HNRNPA2B1 PA2G4 CCT8 TMC8 RPS23 RALBP1 RPL19 RPL23 RPS13 RPS25 CNN2 RPL5 ACTN4 CTSG RBM8A SKP1 CLEC11A HSPE1 ST13 LTV1 MAN2A2 CDK5RAP3 RSL24D1 RPL13 PABPC4 RPL7A VDAC1 HNRNPH1 SRSF5 WSB1 STT3A TPI1 RPS7 PFDN1 SUGP2 RAD21 POLR2E PRSS57 HMGN1 CSDE1 SRRM1 SAR1A RBM39 CHCHD3 UBE2D3 ATIC LRRFIP1 PHB1 EIF3L EIF3F POLR2J COLGALT1 PPA1 GAPDH RPL8 H2AZ1 YWHAZ RPS4X NOP53 XRCC6 LCP1 RPS20 ACADVL NIFK EEF2 PSME2 ATP1A1 EEF1G WTAP PSMC6 H3-3B NOC2L TOMM20 ANP32A ANKHD1 SMARCE1 ACTN1 MPO RPL37A PNISR MCM2 RPL31 NACA RBMX SLC25A5 NOP2 SET SRSF3 TMPO ERP29
Column: 41467_2020_20848_MOESM12_ESM.xlsx-Supplementary_Data_9-Unnamed_13
Caption: analyzed RNA-Seq data from normal CD34-positive cells obtained from human bone marrow (GSE102881, GSE111085, GSE6356**9**)  Supplementary Data 9

Genes (1549): MPHOSPH6 ZCWPW1 DNAJC19 LMCD1 FSAF1 CEP104 MMP24OS MRPL55 HMGB3 EHHADH C19orf38 FAM184B WDFY3 IL4I1 MICOS10 CENPO SAE1 CALM3 TMEM268 PTBP1 TMEM116 SREBF1 PTGES3 SNX9 ZNF609 GATD3 CD300LF HMMR LDHA FERMT1 NHSL1 RPS24 MEF2A ZNF519 DAGLA LNPK PSAT1 TBC1D30 GNS SENP6 VPS11 CUL1 ETV5 CAMTA1 DNAJC5 MYLK2 THRAP3 AFG3L2 ZNF3 BCORL1 NDUFV2 SNRPA1 KCTD9 KTN1 GNG7 AP4E1 AKAP9 NAMPT DEDD JKAMP DLK1 ZRSR2 TUBD1 PLS3 DDX60L CD180 CAST PPP1CA KAT14 FOXP1 HSP90B1 QSOX1 PDXDC1 ZNF273 DCLRE1B BACH1 SRGAP2 SLC35B1 UPF3A KIF1C FOXN3 ARHGEF17 CRTC3 KCTD15 CTHRC1 NCSTN UBE2E1 MKRN2 DTYMK VPS13A UNC13D SYCE2 BIRC5 MECR PLD1 ENDOV HLCS HNRNPC RUMY4 COL23A1 BCAT2 PLEKHG4 NQO2 POLI PEX6 MYO18A VASH1 TMEM141 ZDHHC11B GTF2E1 CABIN1 IRX3 CCDC91 METTL8 NFXL1 TENT2 CHM DCUN1D4 CSNK2A1 ATP11C ZNF266 BTRC KLHL35 ZMYM2 ARL9 ATG4A FRMD6 JUP COPS5 ANKRD11 TRMT5 NAE1 RPSA ZNF260 PARVG TRAPPC6B ATP13A2 MRPL37 POT1 DGAT2 PRPF39 SLC25A13 ATP5PF GTF2I ACYP1 ALS2CL CASS4 HMGN1 USO1 TSLIG3C TAF4B ANAPC1 PTPN7 COCH SHOC2 CUL2 TECR PRKD3 EGFL7 MYCBP2 PDE4A FOCAD INVS DNAAF5 NABP2 SMIM24 MRPL33 CFAP97 PARP6 GPI BPI NEURL1 MRPS33 GORAB ENSA MKI67 MDFI LRRC28 APOOL SCUBE1 DOP1B DBF4B ZNG1F RNPS1 DIS3 TMSB15A U2SURP ACOT7 PNPLA8 HSD17B4 ARVCF ANKS6 ARHGEF3 IPCEF1 SLAMF8 DPH5 ABCA3 EEF1D SLC3A2 SLCO4C1 AHSA1 ALG11 CYP46A1 RPL15 ARFGAP1 NUCB2 SLC25A23 SEPHS1 TOMM20 PLIN3 PIK3R2 KMT2C RGPD8 RNF6 TXNRD1 PSRC1 NMD3 EXOC5 ATAD2B RNF220 GOLGA8B SPINT2 NRBF2 AFF2 MACROD1 TBL1XR1 EIF5A2 ELN RPL27 UBOX5 NUP50 ZNF234 RPS11 GIPC1 MAZ HADHB RBAK-RBAKDN CD244 HS1BP3 RPS12 MANBAL DCUN1D2 HMGA2 GAPDH GATAD2A KIAA1586 ERMAP CD109 BORA CDCA7L ALKBH4 ESCO2 PDIA3 C4orf33 ITGAV EEF1G OCIAD1 ARMCX1 ADGRL1 ARHGEF9 CENPQ TFRC TGIF1 ELOVL3 NRN1 ZC3H10 DAP3 PTGR2 MTNAP1 P3H3 ENO2 TCEA3 TMBIM6 COX7C ZNF516 PEX16 PARG XRCC5 ALDOA CTDSP1 GALNT18 ANTXR2 ERAP2 NCR3LG1 ZCCHC2 TM2D2 MON2 LNPEP DIXDC1 PBK ALG3 ANGPTL6 NOMO3 SCYL3 MPO BROX CHAMP1 CAPN2 RAP1A PYGO1 TRIM71 BKGD GEMIN2 MBNL1 ST3GAL6 NAT1 TRIO SEPTIN7 HUWE1 ATG4C TOMM40L ZNF420 CDC25B ATL3 CCND1 ZNF217 TTC39C PHB1 STAP1 ENTPD1 TBX1 CPNE2 POLR3G EBP HAUS6 THNSL1 RPLP0 UTP4 C20orf96 GNPDA1 MYO15B ITPR2 MYO1B APOBEC3A DUS2 ZNF550 CCDC77 DENND10 FDPS SNRPD3 SDC1 NPIPA8 NRP1 RNF14 SH3YL1 CIART SVIL TATDN3 ENTPD7 PSMB2 KLF16 GGACT FAM216A NCOA4 RBBP4 ASPSCR1 TESC MANEAL TET1 EPB41L2 STRADA ATP5MC1 TRIM32 MEPCE PIR EIF3M ATP9B PDE8A POLR3C MEMO1 ABRAXAS1 NUDT8 TMEM45A FLVCR2 PARL PACSIN3 MEF2C TENT5A CDC123 CLDND1 PSMD4 SHANK1 CIT LAMTOR4 CNIH4 VWCE TPT1 TAF5 PTER EIF5A SEC14L1 NOL8 RUNX1 MGST1 PRR11 IL17RE CEP250 CREB3L2 LSM1 GOLGA8R DNAJC10 EVC P4HA2 CYRIB LPCAT1 PPIH SPHK1 DPP7 LETMD1 ZNF555 FAM13A TMEM87A PDLIM1 BCL7B DCAF17 RHOC MAST2 IGBP1 MAK16 SMARCAD1 IRAK4 KIF20B SPOP SECISBP2L PAQR3 ANKRD13D STT3A TOM1L1 CNEP1R1 AVL9 CTSF CLOCK FANCI PFKFB4 CDH24 CENPC PPP1R14B TSKS EIF2S3 MRPL23 MSH3 SF1 ZMYM1 SF3A3 PLEKHO1 MTMR8 LIN28B ACACB BRD4 PTEN GLRX3 OLFM4 MYB SLC17A5 ST3GAL4 NUDT2 PRDX1 TRIQK ZNF280D STK32B ZMAT5 TBC1D4 GIMAP6 NCOR2 ZNF184 GPA33 ELP3 IGF2BP3 LIN7C CCNG1 AURKB ZNF740 NEK2 EFNA4-EFNA3 FIGNL1 ATP8B3 SYNGR1 EI24 BCL9 BRAF PPCDC TMEM182 TRPT1 ERI2 GNL3 RGS12 IMPDH1 HYCC1 NTSR1 ST18 EXOC6 RAB40B IDH3A RPL10 CDKN3 IQGAP3 STC2 CYBA CYP2R1 TBC1D14 DSG2 UBTD1 ZNF480 TOMM40 MFSD1 TLCD4-RWDD3 PTPN11 BZW1 PARD3 TRAF3IP2 DCUN1D1 CSTF1 NMB YEATS2 XRCC4 RABGAP1 ZNF25 SCGB3A1 SH3BP2 TUBB4A RPS6KL1 RAB34 P4HA1 CDK12 BTF3L4 ZNF544 MRC2 PXYLP1 ELMOD2 CCNE1 GRAMD1A ICMT PPP2R5C SH3TC1 NFE2L2 ARMC8 LIN9 ZNF566 DNAJC7 EPHA1 USP45 ARHGDIB TGIF2 EWSR1 FUOM PTCD3 ADGRG5 XRRA1 PCBP4 CDK5RAP1 TRERF1 BIK USP28 RPL11 MLF1 SORT1 DENND1B SEC63 RPS8 IL13RA1 SLC16A2 COX6C ASIC1 API5 CILK1 CACNA2D4 ZNF696 CEACAM6 THOC3 CASKIN2 PRRC2A NUDC TAOK1 FRYL NME1-NME2 DLGAP5 NACC1 ALDH7A1 OLA1 PTPN13 VLDLR GRSF1 MTMR4 PWP2 IFI16 ERLIN1 CEP44 PIN4 MAP2K1 FCHO2 TWNK RPL6 CLK4 LRATD2 VEGFB MBOAT7 CDK11B GMPS PLXNA1 GIGYF2 PRKACA EPCAM IGF2BP2 CNOT3 RWDD2B HNRNPA3 DPM3 CCNE2 YTHDC2 SMAD1 METTL13 PRSS21 DBF4 LAIR1 SPNS2 ANP32A ETHE1 TRIM37 OCIAD2 RNF138 ARHGAP12 DCXR NPAS1 PTPRM PEX14 C15orf40 BRCC3 CIP2A RNASE2 BRIP1 SNRK JOSD2 NXF3 CLEC11A AP1G2 RTEL1 TMEM11 HCN2 ALDH1L2 CBY1 M1AP SEC31A CNOT7 SRPX RDH11 DNAJC8 OSBPL7 EIF3E IPO7 THOC2 ELOVL1 POLQ NDC1 MYO18B TAOK3 PWWP3A RTKN NINL SLC1A4 CSF3R TBK1 STAU2 JADE1 NUDT1 RET MIER3 SLC38A7 SLC16A7 TRPM2 DDIAS MAN2B1 PUF60 ATP8B4 ADAT2 SFXN2 ROBO1 PAIP1 TEF DEPDC1 TCN2 DRC8 DBP FSCN1 TMEM163 PHTF2 USP25 SARNP MLH1 ADRM1 RPL24 ALAS1 NEDD4L PCM1 SIPA1L2 PPIC PER3 RBM7 ZNF212 TGFBR1 PCSK6 NPHP4 USP14 RPL13 DNAJC5G EIF4B NDUFS5 GTSF1 ZSCAN12 DCP2 RPL36 TLE3 HLA-C MELK PIN1 DSC2 NBPF1 ZNF180 DDAH1 ARHGAP10 TTC7A RPL27A ZNF57 PRRT3 SAP130 ULK3 CFL2 GOLGA8N CES3 RPL7A CCT7 GPT2 NAV1 PAPSS2 HMGXB3 SLC38A9 ANKRD22 QTRT2 QTGAL ZNF675 TANGO6 ZNF337 LOXL3 CERS4 SEPSECS CLEC5A HNRNPK LIMS1 EVI5L PTPA STX8 LRRC14 RAB3A EXO1 SPATA20 ZNF107 LZIC EIF2B5 COPS7A MAPK8 CTDSPL CENPI ICE2 MRPS10 LARP4 PAICS TCF3 DOCK7 ACTR3B WRN CENPE LRRC20 MTHFD1 KANSL2 PIGN BTBD10 RPL14 CBX5 PANK1 MRFAP1L2 TTC28 ARL2 GPRC5C DRG1 SLC23A2 CERCAM RSPRY1 AIMP1 KIAA0232 COX4I1 RHNO1 PXN NVL UBXN2B SLC25A19 ANAPC16 RMI1 IRAK3 ABI1 PLAU ZNF485 SPI1 ESPL1 RFC4 HSD17B11 ATXN7L1 IDI1 ECM1 ALDH18A1 ZNF777 CCDC127 URGCP-MRPS24 ARC GCAT TIPE2 RNF135 PDS5A CDCA2 NMNAT3 NEDD4 RPL18A POGZ TKFC INTS2 RAC2 TPRA1 PRTFDC1 NUCLEOLIN LOC102724159 SPA17 DEPDC7 SLC16A10 STXBP4 PPAT ACADM HIPK3 EXOSC8 NFRKB PPP1R16A CSRP2 RECQL4 PACSIN2 ARHGAP21 PIMREG UBE2K ADGRA3 RPL22 PEDS1-UBE2V1 RPLP2 PEX5 MACROD2 TNRC6C THAP12 TMEM18 KIF2A NSMCE2 NAGA ZNRF3 GFI1 LRBA E2F8 RPTOR MTMR2 CCZ1 ADGRB1 NAB1 BRWD1 SF3B1 BAG3 MAT1A GTF3C2 TFDP1 WASHC2C HOMER2 IP6K2 CHD8 PUS7L PUM2 NRBP1 SLC52A2 CA8 DEPTOR CMTM8 ZNF407 NAA30 DHTKD1 BAG2 HEMK1 FNDC3B TMSB4X SMURF1 PAK4 RPL7 MRRF SLC17A9 ASPM MYO7A POLL AFAP1 ZNF571 HELZ FBXW7 DLGAP4 MEGF6 MAST3 RNMT FBXO5 PSMA5 ABHD8 ACTL6A CYTH2 ZNF227 SLC35H1 PRR13 HSPBP1 RSBN1L PRR14L SNX19 SUMO1 KHDRBS3 UTP18 SRD5A1 AKIP1 FKBP14 COL4A5 PABPC1 SLC28A3 SLC5A6 MEIS2 TSHZ1 ADARB1 ZFP30 TLCD1 XPNPEP3 TAF15 SLC29A2 PALM ITGA4 KHSRP ZFAND6 PSEN2 ACCS PRMT5 LZTS2 FECH SLC35A3 FOXRED2 CKB ELOC RAD54B RLIG1 TNPO3 ABCE1 UTP25 UBAP2L RECK PRKCI HEATR6 PIWIL4 DCAF8 WDR89 CCNQ GTF2IRD1 MAP3K15 ZNF567 EPS8L2 CUTA DLL3 FNBP1L TATDN1 ZSCAN21 ZNF197 HGS NUFIP1 ASTE1 BNIP2 KIFBP ERLIN2 RPL30 EIF1AX SHISAL2A WDR91 KLRG2 CCNY IGSF10 SLC7A2 ZNF638 AFMID UBE2E3 CERS1 AFDN CNN2 DPY19L1 MRPL47 METTL4 TRMT1L MCOLN2 DENND3 AURKA PDCD5 TRAPPC2L SPN ZNF146 ZSCAN9 CTSH PPP1CB INA ST7L MSMO1 PPP2R5E MPI TIMM10B NCAPG ZNG1C KIF21A NAP1L4 PPP4R1 TSN HINFP PORCN TFPT PHACTR4 HK2 SERBP1 MLLT10 STAG3 POP1 DHX32 PIP5K1A TSC1 UBL5 TYW5 ARFIP1 ZC3HAV1 ELAPOR2 MFN2 ARL11 PRSS57 SPINT1 ARRDC2 ADAMTS3 SYCP2 EEF1A1 RFX2 DCAF1 STYXL2 CELSR3 R3HCC1L RECQL5 LRIF1 ZNF518A ZER1 ZCCHC17 ARHGEF40 NEDD1 RUNX1T1 TDRKH TMEM14B SFR1 TMEM177 GSKIP NGDN RNF207 CDH2 EDIL3 NTAQ1 LCP1 ARL16 DYNLT3 DGKG PSMA1 TM6SF1 VDR CD59 MUC19 MYC ZNF37A ZFAT PODXL MTERF2 DICER1 BRCA1 ZFYVE26 FAM222B RPL3 GPN3 CEACAM4 ACOT11 MCCC1 TNRC18 CCSER2 ZNF2 ATP6V1H INKA1 HENMT1 ASB7 SDHA HPSE CUX1 RPS27A SEMA4B EEF1AKMT1 P4HB PKP4 RHOT1 SMCHD1 MRTO4 MIF4GD ZNF226 PPP3CB POFUT3 TMIGD2 MSANTD4 TMEM87B ZNF559 SLU7 COMMD10 TMEM9B KDM4A MRPL43 PREPL GAL RPS6KB2 RGPD5 NPIPA3 MXI1 SCD5 POC1B COA1 RPAP2 SLC10A4 WDR3 GSN SASS6 AMOTL1 WASF1 LSS LAMC3 JADE2 MPP1 CCAR1 CHMP3 ZBTB47 HDHD5 AK6 METTL15 MAP4K3 ITGB4 ETFA DUSP16 DZIP1L PTPRF ICAM5 ZNF766 PROS1 PLD3 KIF3C ICA1 SLC18A2 MACROH2A1 ERI3 RNF181 DNAJC16 CACNB3 POLR1G QSER1 UBQLN4 SLC39A4 TNFRSF1A ARHGAP22 CGREF1 ACVR1B GNPDA2 CD151 RPIA WASF3 TBCD DHDDS NPM3 MTFR2 RRAS CTSG SUPT6H UBB AR ZNF33B RPL9 ZNF616 GUCY1B1 CCDC51 NHEJ1 CPT1B SNX16 ZNF717 DOK1 DYSF TGM5 SENP3 PRELID3A ZCCHC9 TNNT1 HMCES PRR5 SLC22A4 SFXN3 TLK2 TMTC2 PTK2 MAD2L1 VANGL1 CDC27 MNMIP1 DECR1 REEP6 CLMB PPP1R12C MLX MGAT1 WT1 PROCR LIN7A CWC27 MSLN USP2 TMIE TMEM92 USP21 YIPF1 SLC30A3 PLOD2 SGPL1 HYLS1 PUS1 MTF2 COG3 LRRC8B ANO10 DMAC2L TEX30 NPC1 NDUFC1 DOC2A PLEKHG3 CNOT1 PC PRMT7 MAML1 G2E3 NAP1L1 IDH3G PDLIM2 FYCO1 LMO2 STAT3 KPNA1 RPL19 GALNT1 ACADSB ZNF569 PTH2R RPS9 RPS19 ZMIZ2 CLEC4D GEMIN5 AP1B1 SETD7 RPL29 ZNF644 ZKSCAN5 NEK6 HVCN1 PIK3R4 ITCH HINT3 AHCTF1 SFMBT2 COL9A2 GPAT2 TMEM41B CYP51A1 ECT2 TUBGCP3 MIER2 IQGAP2 ST3GAL5 GOLIM4 UMAD1 SCRIB SLC43A3 GOLGA8O CBX8 POMK TSEN54 RNF157 ACOX1 HMSD HDIP1 TPCN2 NMNAT1 NT5C3B TMEM97 BAIAP2 TRPM6 CUX2 MS4A6E TET2 INTS12 RCC1 NARS2 KIZ PSMA4 IKBKG PARP8 HERC5 NPM1 CMBL RNFT1 POLR2B RNF121 C2orf42 PCNP IPO13 NDUFB9 SUGCT BET1L TRAPPC13 IRF5 THBS3 DCTD AGMAT TMX1 EHBP1 SMIM30 XRCC3 UCHL3 RPS2 DYNC1I2 AP3M1 MSN SQSTM1 TMEM94 MRPL42 ADAM12 METTL23 CAT FAAP20 H2AZ2 RTTN STAMBPL1 FAH TERF2 DARS1 SREK1IP1 ILF3 KMT5A SRP9 ENOPH1 N4BP2L2 NETO2 RPL7L1 TRIM54 ATP5MC3 EVC2 SNRPC COPB2 TM7SF3 PHKA1 CYTH1 YES1 RELL2 SUV39H2 TEAD4 IQCB1 PIH1D1 RNF146 GAK FASTKD3 MFN1 CACYBP MRM2 BEND4 ZNF160 VPS37B ZNF230 DPCD RBBP8 IPMK BLTP3B HLTF KIAA0586 GSTM3 SACM1L TCFL5 CIAPIN1 VDAC2 CD200 ARMCX5 RAB7B FAM177A1 ACP3 UBE2M ST14 PSAP RPL37A MT1G SMUG1 EIF2S2 USP42 GRN BAHCC1 RPP38 SLC12A9 RBM12B SP2 GSTM2 MAP2K2 GOLGA1 RGS19 ATP23 HMGA1 RPL10A NRXN2 STK10 ALPK1 USP10 NBPF3 TBC1D8 LRP6 ZNF7 SORL1 PSTK AIF1 SMAD6 ERCC6 PIEZO1 PTPRG EIF5 RBIS SPR NDUFAF2 HSPA4L SNX25 TTC3 CDCA8 NRIP3 PAPOLG SNX13 SNRPE UQCRH TBCA SRD5A3 TXNRD2 TESMIN C6orf89 SPNS3 TPI1 WDR62 ZNF473 PROSER2 STAG2 SMARCE1 PRDM8 AMZ2 SKA2 TM7SF2 UNCX HYOU1 BBS4 RCN3 ABTB2 NAT9 BIN1 ZNF250 ADPGK LRRC42 ZDHHC11 TECPR2 RIN1 GOLM1 ZDHHC4 RPL13A PLB1 EIF5B GTSE1 MVK POLD1 SON RACGAP1 RRBP1 CLPTM1L SLC38A5 DLST NDUFA12 ZNF438 EGLN1 EME1 RPS6KA4 FBN2 POLR3B WIPF1 ACSF3 PRAG1 SLC30A6 GTF2H3 MSRB3 ATL2 ZYX PGAP2 CANX LSM5 POLR3D PLEKHB2 PACRGL PPFIA3 SELENOI MPC1 CNKSR3 PFAS PTGES3L-AARSD1 VPS13B SNX11 SAPCD2 ZNF16 ELAVL1 WDR46 FKBP7 FAM149B1 MID1IP1 PSD4 CALR DOCK6 ABCB7 WDR35 HOMER1 RANBP1 SEPTIN9 DEF8 ZNF24 PRKCA SAMD13 CCDC85C FBXW11 TUBB6 UGT3A2 USP32 MTERF1 RPL28 REPIN1 CYP2U1
Column: 41467_2020_20848_MOESM12_ESM.xlsx-Supplementary_Data_9-Unnamed_20
Caption: analyzed RNA-Seq data from normal CD34-positive cells obtained from human bone marrow (GSE102881, GSE111085, GSE6356**9**)  Supplementary Data 9

Genes (399): PER3 TET1 AP2B1 KIF18A KIF20B SF3A3 ATP9B STX8 SGO2 NCAPG AACS ZNF146 ZFYVE1 GAPVD1 IQCB1 SASS6 ANP32E PHTF2 SLX9 MMP14 TAOK1 GOLGA2 TM7SF2 IRAK4 SMC4 FOXM1 TIAL1 PLXND1 SPDL1 EXOC6 NRDE2 PAXBP1 FADS1 MIX23 DRAM2 MYO15B EWSR1 USP34 ARSB GPBP1 PPP1R12C EEF2K CCNF CPT2 RAB6B RDH11 CLOCK MVD RRP36 MKI67 BAZ1B SORT1 UAP1L1 CENPE AURKA TTC3 TOM1L1 PTEN RIN3 DOCK7 EIF2S3 MPND PPP6R1 PROSER1 SREBF2 CA8 ATP8B3 CDCA7L IGSF10 LIN7A SRP72 CDCA2 HJURP SURF6 NEK6 FRYL POLR3B APEH PLIN3 DIAPH3 PANK1 USP19 SCD ZNF638 ANLN FBXW11 AVL9 FASN CALM3 AK2 CHAF1A TMEM63B NPIPA3 TSC1 SPCS2 LRRC8B TRIB3 WDR62 INVS RSBN1L SHPRH DGKZ MVK RASGRP4 DDX50 POP1 PSAT1 RPL24 SNRPA1 SELENOI ZNG1F PRKCA XRCC5 EMILIN2 DNAJC19 UCHL5 INCENP CDC27 HK1 XPOT PTPN18 STXBP5 HSPA4L INPP5F POLR3G PDIA3 SLC26A6 NEIL3 DIAPH1 SNRPG HERC1 ERCC6 RNF146 BCORL1 GMDS CERCAM CDK11B KMT2A LSS RHEX PIM1 SENP6 KDSR GIPC1 PPP3CB OXR1 DOP1B KIF15 ITGA4 MINDY3 LDLR TEC EXOC5 ENTPD7 TICRR MDN1 TSPAN5 ALDH1L2 SLC18A2 GPATCH3 VPS13A LNPEP CSF2RB STARD4 PTPN13 UBE2S RACGAP1 USP32 LDLRAD3 MAP4K4 USO1 ENTPD6 RBIS IQGAP2 CIT SEMA4C PIMREG NETO2 RRBP1 FSAF1 PFKP NCR3LG1 NEK9 GEMIN5 KIF3C TTK TBL1X LARP4 SLC25A43 TMEM245 RELL2 EIF2B5 PARP6 RBM23 SEC63 NIPA2 GALC ORC2 DDI2 ASXL2 FAM149B1 BLTP3A MTOR LONP1 KIF1C HAUS6 PREB TRIP11 VLDLR ANXA2 WIPI1 WT1 URB1 TUT7 TKFC ABCC4 PFKFB4 EIF2S2 TMEM273 OLA1 ZNF644 MRTO4 TPM4 TAF1 HSPG2 TBC1D13 USP14 MTSS1 PALS1 CENPF ACAT2 YES1 CENPI INTS2 DIXDC1 SARNP SLC25A1 JUP ST3GAL4 DLST KIF21A TM6SF1 PCNT GPR180 LNPK GALNT10 WASF3 PTGES3 POLR1A MSLN ALS2 ELF1 PRPF39 SMTN IGF2BP2 NCOR2 SMAD1 TENT5A PPIH GRAMD1A USP8 CRELD2 ADAP1 SLC4A2 HDIP1 CNOT1 U2SURP CALU CHUK PROS1 FDPS ZNF140 LMO2 CNKSR3 PLD1 SQLE MGAT5 SIRPA XRRA1 GNAQ ADAM9 SLC25A23 PLEKHG3 PRKRA KIF20A SREBF1 RRM2 IPO7 EXO1 CHD7 MAP2K1 PDS5A TBC1D4 IFI16 FYN FOXRED2 EVC PTPRF PGD SLCO4C1 SSX2IP FUS SRCAP GOLGA8O DCP2 ASPM GOLM1 APAF1 ZNF616 ERI1 CKB SECISBP2L APOOL CYP51A1 PDIA5 HMMR VPS53 HMGCS1 UBR4 WRN NICOL1 OXNAD1 KMT2C TEAD4 GLRX3 ARHGEF12 CD109 ESPL1 DVL2 STIL AHCTF1 ZFAT PCYT2 EME1 ZSCAN9 DEPDC1 NBPF3 FKBP5 GBF1 SLC29A2 QSER1 FADS2 DCAF1 SNRNP70 FDFT1 XRCC3 CCDC34 CHAMP1 TPM3 PKN3 SLC38A7 USP24 SNX27 DHCR24 ATP10D REV1 SRD5A1 UBE2M MADD MYO1G DCUN1D4 PAICS WDR37 PLAGL1 WASHC2C STK10 TRPM7 HMGCR CASP8AP2 API5 DCLRE1A SUN1 SOS1 CCSER2 SLC45A3 MSMO1 TFRC TOP2A KIF14 MORF4L1 KIF4A KIF21B GPT2 VEGFB INSIG1 TPCN2 LMBR1 MINPP1 TMEM263 ABCA3 ABHD4 ACSS2 LRPPRC P3H3 CDC25A DESI2 ITPR2 RTN3 FYCO1
Column: 41467_2020_20848_MOESM12_ESM.xlsx-Supplementary_Data_9-Unnamed_34
Caption: analyzed RNA-Seq data from normal CD34-positive cells obtained from human bone marrow (GSE102881, GSE111085, GSE6356**9**)  Supplementary Data 9

Paper: PMC7822815 (part 2 of 4)
